Paper: PMC6320201
Source: Rummagene, which extracts columns of genes from supplementary tables. Genes are given as human symbols even where the study used another organism, and not in the table's order.

Column: medi-97-e13066-s001.xlsx-20181221_0-00065-SDC1-mRNA_Gene_Symbol
Caption: Supplemental Digital Content
Genes (266): CAST, ZNF267, RICTOR, MMP8, CORO7, SERPINI2, C12orf43, ZNF682, BTLA, FCGR3B, BBIP1, ZNF860, CMPK2, FAM135A, KHNYN, TMEM222, GOLGA4, ATXN7, ZNF331, NECTIN2, GCC2, CYBC1, CALB1, SINHCAF, HBEGF, IDI1, CAPN1, CXCL3, MTFR1L, TRAT1, CHRND, SH3BP2, RPS9, PLIN3, ARID4B, PSMB7, RB1CC1, CYP4F3, C1orf54, DMTF1, TCL1A, SNX9, IFI44, LPP, SIGLEC1, LIX1, ANKRD44, AP2S1, USP36, PPP1R16B, B4GALT4, FCRLA, EIF3D, ADTRP, LTF, DYSF, LZTS3, OPTN, G2E3, ARID5A, OSBPL10, CHD3, IL10, TMEM272, DOCK5, IREB2, PIK3R1, BAG6, TLNRD1, AP3M2, CEACAM1, HCK, CREM, VGLL4, WASF1, CUL5, EDA, SH3D19, IFITM1, ZNF235, OTOF, SMCHD1, CEACAM8, CLASP1, INTS11, TCP1, HAX1, CHD1, STRBP, CRBN, IFITM3, ARG1, AREG, FBXL12, GOLGA7, SMAD6, ARPP19, ATG13, IL32, EXOC3L1, ATF7IP, BCOR, TMEM208, PCDH9, MPRIP, GAPDH, GOSR2, FAM3A, MS4A1, TCAF2, TENT4A, APRT, SMG1, ENTPD4, DDX5, POLRMT, SCAF11, SLC44A2, OGFR, RIC3, SNIP1, MED30, WARS1, ADM, PRKAB1, ARFIP2, USP18, SNX10, SMURF1, DNAJC7, FBXO21, APOBEC3A, PHTF2, IFI27, CDCP1, RBFOX3, C18orf21, SLC8B1, C2, CRTC3, CNR2, TUB, REXO2, TLCD1, UBE2D2, EPHB2, TMEM214, ZNF787, ZNF706, HIVEP1, ERMN, CHD2, LGALS3BP, SDC2, ACYP1, MRPL55, LAMA5, TRPS1, KCNG1, CAMP, MAPKAPK3, CCDC93, GUCY1B1, NAA25, SFPQ, TMT1B, BIRC3, TXNDC11, NAMPT, PRMT2IP, PPP3CC, ZNF585B, SRSF10, ANKDD1A, HCLS1, CALR, IMMP2L, MAPKAPK5, HNRNPC, TCF7, PARP12, RLF, TRIM8, CD55, CYP1B1, PNP, TTN, CNOT6L, SPIDR, TNFRSF10C, TMEM87A, RSRP1, ZNF419, DENND3, RGPD2, IRF7, MIDEAS, MICOS13, SYNJ2, PPWD1, TNIP1, ZBTB21, TNNC2, PAX5, LRRC4, SPG21, RPS27A, FAM133B, GIPC1, GPD1L, WSB1, PLEKHG1, NIBAN3, TAF11, CD200, ELMOD3, CSNK1G2, TBC1D15, ADCY3, OAS3, MYB, XPO6, GAS6, SLC8A1, CD6, LTBP1, CEMIP2, GPRIN3, GRB2, FHIP2A, TMEM132A, RPL22, ABHD2, SCN3A, IL1B, PRPS1, TMEM25, CD82, SLC9D1, SIN3A, RBM38, IFI44L, HBG2, ARMCX2, KLHL2, PTBP1, MYL12B, ACSL1, NBR1, SYNJ2BP-COX16, ITGA7, TAMALIN, TMC6, MX1, SOCS3, CD22, EML2, GTPBP2, SDHA, LARS1, SYT17, RRAD, FUT5, HS3ST1, AGRN, KIAA1958
